Gene lists read by software from the paper's tables and supplementary files (Rummagene). Names were converted to human gene symbols, whatever the organism studied; row order is not kept.

Genes (1229): PERP PIN4 FCHSD2 CD55 RBP1 HABP4 CAMKMT SPOPL PRMT2IP LMBR1L GEM TUBB6 MPLKIP IDH2 PHC2 USE1 CCDC12 CNPY3 N4BP2L2 ELMO2 RIOX2 SLC43A1 BCL6 KCNE3 PLAU JAG2 DPH5 PSPC1 TRAFD1 CDK18 NECAB3 LRIG3 RAD17 TPM4 RDH11 XRCC6 REEP3 ATF1 ARMCX6 EXOSC2 PI3 OVOL1 TMEM208 TATDN1 HTRA1 MSX1 CDC25C APRT DDX10 USP47 POLR2B FBXW9 CTSC ILF3 APOL3 PMEPA1 PIP5K1A MPDU1 CUL4A ARRDC2 TRA2A DIAPH3 SAT1 CHD4 DOCK6 NUDCD3 ATP5F1D KLHDC10 PYGB APAF1 CCNO CLTB RAB11FIP4 CTIF LONP1 OSBPL11 MCMBP DAZAP1 TRIM32 MADD SSR3 CAMSAP2 ABHD2 TM9SF3 PIGC RRP15 NPDC1 DEPTOR DDX23 CSE1L G0S2 KDELR3 GPRC5A HNRNPC RPF1 RUVBL2 ABHD16A RAB1A AKIP1 RTCB COMT COMTD1 AAAS CHMP7 MLST8 NUDCD2 POLR3H CHTF18 ZMYM5 IQGAP3 TAGLN LCN2 CCAR1 NDUFAF7 HSPE1 TFAP4 VPS41 USP12 TMEM147 TOP2A FUOM MYO19 KLHL35 ELK3 CUX1 TNS1 DDIT4 MNAT1 USP19 NOAZFP TBL2 IMPDH1 PDZK1IP1 YIF1A DESI2 MED10 GNA12 PLCB1 SACK1H SIK2 TPD52L2 ANGPTL2 PPP1R7 WASF2 SPRY4 NR4A1 ZSCAN9 PHLDA2 DYNLRB1 BET1L MTHFD1 GDF15 NCKAP1 MOSPD1 RPS28 NUDT5 MCM2 KIF16B SPP1 TMEM184B CTSD ADA RAF1 MTG1 UBQLN1 DDIT3 IFITM1 PLK2 TYMP HEXIM1 SRPX2 PTPDC1 FIS1 HDGFL2 CNPPD1 XPO6 RCC2 HDAC5 MPZL1 CEP43 ING1 DOCK9 SLC52A2 IPO5 CDC50A THADA DNAAF11 IL33 ZNF544 PFDN1 B3GALT6 ANKRD26 BBLN PIH1D1 TMEM129 CHCHD3 ANKZF1 EXOC2 SP2 G6PC3 FZD4 CHMP1A TRMT1 SCAMP3 ERP44 DUS1L B3GALT4 CPNE1 FGFRL1 OCIAD2 EGFLAM ARFGAP2 HIBADH EIF2S2 RNF111 PIP4P2 IPO7 DENND5A DPM1 ALKBH8 ZNF664 LUC7L2 KCNQ1 MPZL2 MRPL50 CCDC43 MGP TGM2 CEMIP ZYX CSTPP1 NIN FAM167A TRAP1 SLC25A37 COL18A1 PLPP2 COPS7B UBE2L6 ARPC5L CDH3 CXCL1 SLC17A9 PHC3 ATP6V1H THAP7 TXNDC11 GFUS HNRNPUL1 DCTD BHLHE40 NECAP2 ALG1 PPP1R14B NUP188 DHCR7 SPARC EXOSC5 GRM8 GRINA PLCB3 IPO9 SMARCD2 TGFBR2 RMP64 TXNDC9 DIAPH1 TRIM2 EXOSC8 EEF1D APOL1 STRBP MAP4 SLC30A6 RETREG2 RYK ATG101 C2 EZH1 DDB2 FILIP1L AMBRA1 CPSF2 ARPC4 NUDT3 GDI1 VPS11 CBX3 TM2D1 TEX10 GRHPR FSTL1 FLNA DYNC2I2 CALCOCO2 DUSP14 MRPS5 CX3CL1 LYRM4 HERPUD2 RCL1 ZC2HC1A PLEKHB2 EPS15L1 EIF3B ZFP64 NOP2 GIMAP2 ADCK2 PKP4 XRCC5 PAAF1 MTMR2 GPX2 PRELID2 PYCR1 AZGP1 AKAP8L TTC8 MCM10 C19orf53 TYSND1 XPA PTK2 HMGB2 NCBP2 FAIM BOK NUP54 PGK1 OSBP2 DNPH1 CALD1 ZPR1 CNN2 NDUFAF2 PHF11 SLC4A2 MSL3 ADNP COX14 YAP1 SIL1 LGR4 RIGI GPI MTMR6 PLEKHA5 GNAI3 EHD2 SNX5 SMG9 EIF5B B3GLCT ITGB1BP1 OGFR CDK8 GART SLC4A11 NSRP1 RNF170 RPS6KA1 FGD6 COPS2 COX6B1 SERPINH1 MIIP TMEM248 RIMOC1 MED22 MSL2 H1-10 PRMT1 DBR1 MPV17L2 PCMTD2 APOLD1 RECQL ACTL6A CRIP2 RAD51D BCL2L1 AGPAT3 ASPH SNX12 G3BP1 SLC1A4 NLRC5 ZDHHC5 HSDL2 ZDHHC18 VPS4A GTF3A STAU2 CD47 TIPE1 MAF1 COL12A1 EIF3H ZBTB7B PSME3 ZNF226 VPS18 AURKB KDM5C CCNQ DLGAP4 PDCD2 SUDS3 FKBP2 LACTB2 RPP25L CABLES1 SMYD5 ISOC2 LARP1 SYNJ2 CEP164 MAP2K7 INHBB SLC25A26 RSF1 KRR1 RFX5 NELFB MRPL9 STMN1 EXOSC10 ZNF687 TSC22D1 S100A11 CLCN3 IFI6 DDX50 SLC24A1 VPS16 INTS2 HDLBP NUCLEOLIN ZNF532 A2M CTNNBIP1 MMP11 DYNLL2 NFYB SLC25A44 CTTN HNRNPH1 NACC2 FHIP2A TMEM204 RPL7 NAP1L1 MSH2 PPP2R5D NOLC1 TIMM10 PSMD4 PITPNC1 RNF144B TMEM186 MRM2 CCN1 MRTO4 ANKRD39 CLEC11A CXCR4 PSMD7 ZNF174 EPHB3 RBMS2 DDAH2 THG1L KIAA0040 ARHGDIA MAT2B RAB5C CSTF2T PLEKHO2 AGAP3 ACTN1 RNH1 RPL36AL EBAG9 ATE1 GNAS NADSYN1 UBALD1 EIF2AK1 AP1S1 ARAF NNMT TGDS SLC25A38 AGT WDR53 MAGEH1 HIVEP1 NIFK TRMT112 CLTA B3GAT3 COPS6 CNPY2 XPO1 METTL9 OLFML2B ABLIM2 AAMP TMEM109 ZNF580 PRPF19 U2AF2 CD44 NFE2L3 RAMP1 VEZT NAV1 AP2M1 PWP1 DDX56 HERC4 LAD1 GNL3 TSR3 DPM2 DVL1 RNF141 IGFBP2 GSR PHLDA1 C9orf72 RSU1 HSPA13 ICA1 ADAMTS9 STK38L HDHD5 MAGED2 PGGT1B ATG13 PDE8A NAP1L5 PDCD5 PPP1R26 GPAA1 PTPA HS1BP3 NEU1 S100A8 GRPEL1 SLC5A6 SSBP1 RNF114 EXOSC1 CALU DHX8 GPATCH8 PRPS1 ACP6 PSPH SYNCRIP IL15RA BCR DGCR2 ZBTB46 CISH USP7 DPY19L4 RRP9 RPP38 HIP1R WASHC5 GPR153 STC2 POLA2 ADGRE5 CRYGS TNFSF9 HDAC7 DDRGK1 SLC38A10 COPE GNAI1 MED11 SUB1 CENPQ CDC42EP1 DSN1 METTL22 ITGA1 CD151 CTSF CTPS1 SGPP1 SLC25A17 POLD1 CYP39A1 TSEN15 CHRAC1 DDX17 SDC2 TCTN1 MBTPS1 MATCAP2 MAP3K20 ZFTRAF1 MAPK8IP3 SMG6 THY1 ING4 CAMK2D PSEN2 UBAC2 ZNF706 ELAC2 CCDC167 PYM1 SLC26A6 SERPINE1 NKAPD1 TANK NES AGTPBP1 XXYLT1 TEX261 NFKB2 MCAT COA5 INTS7 SMC6 LTAP1 APH1A ARHGEF39 LBH MSI2 SLC2A4RG SMARCA4 JOSD2 BRAT1 TESC C3AR1 GSTZ1 BCCIP MTHFD2 FOXP1 ITGB4 TBL3 TMEM205 SULF1 COMMD6 CCNH ETF1 B4GALT1 COG1 LRRC61 PMPCA ARAP3 PLAAT3 MPDZ PROCR CCT4 LPGAT1 HOXB3 CAPZA1 ELOB LRRC40 BGN USP46 E2F4 IFT56 LAMB1 VIL1 TPD52L1 CCDC127 PSMD13 SDC4 PSMD9 NID1 MORC2 SMTN RGS1 TMEM128 ZDHHC12 RECQL5 ZDHHC24 BST2 ZNF32 MUC13 WFS1 ACKR3 SHMT2 ANTXR1 CLDN1 COL11A1 CEPT1 ELP5 RAE1 BCAP31 RAMP3 CAMTA1 RP2 MRPL48 RBMX2 SNAPC5 RABGGTA TCEAL1 MCRIP1 HAT1 TEPSIN ATP2C1 SAV1 PSAT1 PTP4A3 MACROD1 LZTS2 DENR ZNF319 EFNB1 SLC25A29 AAR2 ERCC6L HNRNPL PARN HIKESHI CCN2 EVA1A PIP4K2C TRIM24 PTPRG POFUT2 DAG1 TRIP6 MKRN2 PRMT5 DNASE1L1 TMEM8B POLR2L NKIRAS2 KAT7 SLC39A7 CCNB1IP1 GPS1 SDHD SUPT5H IVNS1ABP IGFBP7 TLE3 TUBGCP6 SLC7A5 KRT80 CD9 UBE2D3 FASTKD4 COL1A2 EXOSC7 TPM3 MTFR1 VEGFA B4GALT2 STXBP3 SERPING1 BUD23 CAPZB ACSL1 AP3D1 AKAP12 ERBIN FAHD2A TCFL5 COL1A1 ECE1 WDR13 BAG6 RNF115 PTPN23 MIMS2 CHPF UBE2B MTREX CD248 SNTB1 CERS5 ADRM1 PRR7 SKA2 CLTC ABCC3 GNAI2 OTULIN CEP57 POLR3K MELTF QTRT1 RPIA FARSA OSBPL10 NMD3 SSRP1 TMPO HSDL1 STC1 PIAS3 GINS3 ST6GALNAC4 ZFYVE27 BICD2 USPL1 IL1RN NCBP3 HSD3B7 TCTA CCDC138 TBC1D19 NSDHL ITGB1 DCN SUPT4H1 NFIC HYI UBFD1 MOCOS MED25 B9D1 RNMT TNFRSF11B SMAD2 PRKCSH GYS1 MAFG HSPD1 PML IDH1 STEEP1 RNF7 ANKRD50 BLCAP EPB41L2 LSM3 TPM1 AQP1 PSMD5 NECTIN2 FBXO3 PGAP6 LRRC49 FAAP20 TOMM34 RUVBL1 SGCB ZNF524 KIAA0930 GATA6 INPP5K PRPF31 DEPP1 SRPRB MAZ PMAIP1 UQCRB THUMPD3 VARS1 P3H1 PHETA2 COL8A1 TXNL4A MCL1 TMEM39A NIT2 HNRNPDL SPRYD3 TRMT10C TUT1 SYS1 SLC39A6 AGTRAP ARG2 ATAD2 BORCS6 NOB1 MEN1 PAIP2 PRDX2 PRSS23 GUK1 SF3B6 ZFAND6 FAM135A FRMD4A VCP METTL13 SRSF3 IDH3G PPIH CAPRIN1 SEL1L SSB BRIX1 RPS19BP1 BCLAF1 RABL6 DIP2A SGMS1 EXTL3 SSNA1 YDJC DDX41 UBE3B MED28 MED15 CYRIB ZNF623 DHPS TMED9 CINP GARIN5A ZHX2 MEAF6 CARS2 MAFF RPS24 PRKCE EFTUD2 ENAH CCT6A RASSF1 UCK1 ILF2 CTNNBL1 TSPAN15 INTS15 MMP7 EIF3J COL4A1 TMEM167B HSPA5 SLC29A1 DDX27 RANBP10 PUM3 EIF6 CCNL2 TPR RHBDD3 MTX1 ZDHHC17 FAP SDHAF4 APOE AEBP2 TOP1MT MRPS34 BTRC RIOK1 PHB1 PLA2G12A SLC3A2 NUP98 UBALD2 RAP1GDS1 ARF5 AP1AR STX10 PSAP DHFR IRS1 EHF PSMG3 BPGM CMPK1 AHCTF1 EIF2S3 SLC35B3 ZNF468 CHD3 ZBTB2 ECM1 ETV4 PLCG1 BCAR1 FZD6 WDR41 SLC61A1 SNX4 CFAP410 TES CASD1 C1QTNF6 SLCO4A1 SUV39H1 CCDC91 FBXO30 CTHRC1 PDLIM7 PPIL3 EIF3F ESD ERBB3 UFM1 CREBZF NDUFV3 KLHL2 KATNB1 MANBAL TMEM53 GALNT18 AVL9 CDC42EP2 PPP2R1B FADS3 NMI ZNRD2 COA7 PDIA4 PIK3IP1 BRD4 PATJ MAPK14 NUDT2 TACC2 RBPJ HSD17B4 FAM81A ZXDB EXOSC4 IFT46 IFITM3 CENPW ATP6V1G1 PTRH2 ARFGAP1 RAD23B ORC1 RPL15 ERGIC1 LAMB2 DHX30 POLR2C KLHL18 GPANK1 WIPI2 SMC3 ANGEL1 MARK3 PREB IRAK1BP1 RNPS1 SEMA3F STARD3NL BRK1 SLC43A2 PNMA1 PIGG CREB3L4 TRIB3 DNPEP ORC4 IRF2BP1 DTNBP1 LUM PLXNA1 LAMA4 CALR EPHB1 NIPSNAP1 MED13 MCM4 UBA3 RHOT2 HSD17B10 NR1D2 HNRNPA2B1 LMNA MRPS26 TLCD3A CLPP MCM5 DMAC1 SNRPB CELF1 AZI2 ABHD12 KNOP1 NDFIP1 PEX13 CAD PM20D2 TGIF2 EGFL6 HEMK2 HPF1 BUB3 CXCL8 HDAC2 ELN SLC71A1 SESN2 UXT CAPN1 LAMC2 PRELID1 ILKAP NAA80 SUPT6H ERO1A COPG2 SAR1A COL6A1 SLC38A1 CNBP TRIR EI24 WRNIP1 BAZ1B MFN1 LTV1 MAP3K11 CLDN7 SREBF2 ZNF696 COL5A2 ANXA5 SAYSD1 TEX30 USF1 LSM5 CDK5RAP2 KICS2 RFC2 TMEM63A GRB2 KLF6 TMEM9 PITRM1 EIF3M STOM CRB3 ANKRD10 LYPLA2 SAP18 B4GALT3 MAX MFSD12 ACD VSIG4 ALKBH2 USP40 TMED10 BLVRA ANO6 SGMS2 CACYBP ZNF503 TBC1D16 CDK4 SORD PSMB9 NDUFA11 SND1 KCTD2 GLO1 FOCAD CLPX LONRF1 MACROH2A1 AHCY NFS1 CCT5 CMTM7 BRWD3 DKK3 PDP1 AXIN2 NME3 MAU2 CCDC191 APOL2 PHKA1 ACBD5 MYO1C TEAD4 S100A4 IREB2 PCBP2 GRK6 CTBP1 COQ8A TMEM18 WDR45 ENTR1 SRP72 GSK3A CANX ACSL4 ANAPC2 UBE2O WDR5 NUDT1 TUBG2 ZSCAN5A MEX3C DEF8 MND1 ASNS CYCS TBCD ENO2 ELOVL5 TRPC4AP AEBP1 ABTB1 SSBP4 LZTFL1 ENC1 RWDD2B TGFB3 AIFM2 ZNF277 NOL6 SLC1A5 NUP153 UXS1 NACC1 ISG20L2 CDH11 DPP7 TMEM177 TFEB VIRMA
Column: Table_1.XLSX-Sheet1-Table_S1_The_gene_pair_of_the_CRC_incidence-risk_score_signature
Caption: dataset which were measured using the RNA_seq platform. Finally, the 1,840 gene pairs (see **Supplementary Table S1**)  The gene pair of the CRC incidence-risk score signature  Click here for additional data file

Genes (351): ETFDH FOXRED2 KCTD9 HSD17B2 ZNF473 HMBOX1 NDN MOB3B ZNF264 CDS1 F2RL1 PTCRA UGDH KCNF1 RIC8B AKR1B10 GNGT2 CCNYL1 SAMD9 CBS SI SLC25A34 CEP192 CCDC146 KBTBD11 LURAP1 MYO1A SLC23A3 EDN3 RIOK3 HHLA2 LRRC56 DISP2 HROB SPIB FER ASB16 CLEC2B SDHA TENT5C PKD2L1 CCDC60 SHROOM4 BMP5 ZNF35 PAG1 GUCA2B NOSTRIN CEND1 GON7 CDKN2B STMN2 CYP20A1 COBL IQCC IGLL1 TSPAN7 ELAPOR2 SNCA TUBAL3 SPINK5 FGL2 GFRA2 P2RY2 GSTM2 CAPN5 HAPLN1 HDC PRDX6 TP53INP2 TRPM6 SLC22A4 STRADB IRAG2 PLAC8 RHOF AKAP19 CFAP69 CACNA2D2 MAMDC2 CLCA4 SOCS2 CCDC68 GALNT9 SLC51B ZNF671 TEX11 PHLPP2 SLC6A7 GBGT1 AVIL NPR1 HINT2 ACOT4 RCAN2 CACNA2D4 SLX4 DHRS7B MGAT2 TMEM59L SLC35A3 SYT17 SST ITPKA HRK GDPD2 CD70 MAPK7 CIPC SLC50A1 GPR15LG RAVER2 SHE AIRE SPMIP6 MFSD8 CEP162 PAPSS2 AQP11 ADCY6 FMO4 DAAM2 ITGA8 HOXA2 PLAAT2 SLC4A4 SLC35B4 ADTRP DSC2 TMEM61 SCIN CUL9 SETD9 KLK4 PLEKHN1 SALL2 SLC51A CLYBL TENT5A FBXL18 DNAJC4 GOT1 MTMR9 GLTP HYCC2 GGTLC1 TMCC3 BEST4 REC8 PPP2R3A SPPL2A GIN1 GPA33 TLR5 FICD ACAA2 XDH CRB1 PEX11A GDPD3 RUNDC3B CLDN23 SETBP1 DTWD2 BTK BEST2 SLC67A1 NAGS MMP28 ZNF669 GNG7 PLA2G2D CIDEC SSTR3 RETSAT NR5A2 ARHGAP33 FAM24B APPL2 COA8 RBM47 CNIH2 ADM2 MC1R CPT2 IL18RAP MFSD6L SCNN1B CAPN9 SDK2 IQCN MTMR11 SLC5A8 TRPM4 CHRNA2 VIPR1 SHD CCNF INO80D HSD11B2 SEMA6D BDKRB2 DAPP1 CRYBB2 LPAR1 ROBO3 ACSF2 CNGA1 CNTNAP1 DGKA ZMAT5 TM6SF2 CLIC6 SCUBE2 NCKAP1L MESP1 USP2 ESPNL MYBPC3 RIMS3 IMPA2 TNRC6B ZBTB3 STAT4 NHERF4 GPAT3 PTPRH SIDT1 NT5DC3 LRRC66 COL13A1 BRINP3 HECTD3 CABLES1 NKX2-2 ADSS1 FLVCR2 ABCB9 ENTPD5 TNFSF13B MTMR4 TVP23C ZDHHC19 PRKCQ WDCP GRPR GPER1 VGF NAPEPLD BCAR3 KLRB1 KLF4 GUCA2A BTNL3 RBKS PDE7B CHP2 PLEKHG6 GOLGA1 SLC23A1 GPC6 CFAP206 NAPSA SLC22A5 SP4 GATAD2B TRAK2 AOC1 ITM2A PDE6A C3orf70 FRMD3 OCEL1 MXD1 PYY CDHR2 SLC17A4 ARL14 FHL1 ENTREP1 GAL3ST4 CD163L1 A1CF NR3C2 SLC30A10 LYRM7 TSHZ3 PPM1D CA4 SLC41A2 VWA3B EIF4E3 GCG CA7 FGD3 GCNT2 CNNM4 ADRB2 KREMEN2 SULT1A2 SEMA4F SPINK2 TGM3 EPB41L4A SLC30A3 STK16 SLC2A5 TESK2 TTLL6 PLCXD1 BCL11B C6orf136 FAM120B ROM1 ABHD6 PLEKHH1 ZNF439 LRP10 LAMP3 PKIB ABCG2 ANKRD35 GP9 AVPR2 PLGRKT AK8 DHRS11 WNT7B KLB EFHC1 SWT1 NHLRC4 PLCL2 PTGER4 ANKRD9 MICAL2 RRAGD GSTM1 ANXA2R ITIH5 POMT2 COL8A2 TMEM98 ZNF821 HACD1 NFIA ARHGEF18 HDHD2 MTX3 LAX1 TSHZ1
Column: Table_1.XLSX-Sheet1-Unnamed_1

Paper: PMC7844367
